Paper: PMC9850582
Source: Rummagene, which extracts columns of genes from supplementary tables. Genes are given as human symbols even where the study used another organism, and not in the table's order.

Column: 12920_2023_1440_MOESM1_ESM.xlsx-S2-Table_S2_Ferroptosis_related_genes_list
Caption: A total of **1**  Additional file 1: Table S1. Details of datasets. Table S2. Ferroptosis related genes list. Table S3. DEGs in cluster1 and cluster2. Table S4. Rotation of PCA. Table S5. Demographic characteristics
Genes (170): ABCC1, ACO1, ACSF2, ACSL1, ACSL4, ACVR1B, ADAM23, AGPS, ALOX12, ALOX12B, ALOX15, ALOX15B, ALOX5, ALOXE3, ANO6, ATF3, ATF4, ATG13, ATG3, ATG5, ATG7, ATM, ATP5MC3, BACH1, BAP1, BECN1, BID, BRD7, CARS1, CCDC6, CD82, CDKN2A, CDO1, CFL1, CGAS, CHAC1, CIRBP, CLTRN, COX4I2, CPEB1, CS, CTSB, CYB5R1, CYGB, DDR2, DLD, DNAJB6, DPEP1, DPP4, EGFR, EGLN2, EGR1, ELAVL1, ELOVL5, EMC2, EPAS1, FADS1, FADS2, FAR1, FBXW7, FLT3, G6PD, GJA1, GLS2, GOT1, GSK3B, GSTZ1, HDDC3, HIF1A, HILPDA, HMGB1, HMOX1, IDH1, IDO1, IFNG, IL1B, IL6, IREB2, KDM5A, KDM5C, KDM6B, KEAP1, KLF2, KMT2D, LGMN, LIFR, LONP1, LPCAT3, LPIN1, MAP3K11, MAP3K14, MAPK1, MAPK14, MAPK3, MAPK8, MAPK9, MDM2, MDM4, METTL14, MFN2, MIB1, MIB2, MICU1, MIOX, MTDH, MYB, MYCN, NCOA4, NOX4, NR1D1, PANX1, PAQR3, PEBP1, PEX10, PEX12, PEX2, PEX3, PGD, PGRMC1, PHKG2, PIEZO1, PIK3CA, POR, PPARG, PRKAA1, PRKAA2, PRKCA, PTPN6, QSOX1, RPL8, SAT1, SCP2, SIRT1, SIRT3, SLC11A2, SLC1A5, SLC25A28, SLC38A1, SLC39A14, SLC39A7, SLC7A11, SMG9, SMPD1, SNCA, SNX5, SOCS1, STING1, TBK1, TF, TFR2, TFRC, TGFBR1, TIMP1, TLR4, TNFAIP3, TP53, TRIM21, TRIM26, TRIM46, TSC1, ULK1, ULK2, USP11, USP7, VDAC2, WWTR1, YAP1, YTHDC2, YY1AP1, ZEB1

Column: 12920_2023_1440_MOESM1_ESM.xlsx-S2-Unnamed_1
Genes (157): ABCC5, ABHD12, ACOT1, ACSL3, ADAMTS13, ADIPOQ, AIFM2, AKR1C1, AKR1C2, AKR1C3, ALDH3A2, AR, ARF6, ASAH2, ATF2, ATF4, BCAT2, BEX1, BMAL1, BRD4, CA9, CAMKK2, CAV1, CBS, CD44, CDC25A, CDH1, CDKN1A, CHMP1A, CHMP5, CHMP6, CISD1, CISD2, CISD3, COPZ1, CP, DAZAP1, DECR1, DHODH, ECH1, ENO3, ENPP2, ETV4, EZH2, FABP4, FADS2, FANCD2, FGF21, FH, FTH1, FTL, FTMT, FXN, FZD7, G6PD, GALNT14, GCH1, GCLC, GDF15, GLRX5, GOT1, GPX4, GSTM1, HCAR1, HELLS, HIF1A, HMOX1, HSF1, HSPA5, HSPB1, IDH2, IL6, ISCU, KDM3B, KDM4A, KIF20A, KLHDC3, LAMP2, LCN2, MARCHF5, MEF2C, MGST1, MPC1, MS4A15, MT1G, MTF1, MTOR, MUC1, NEDD4, NEDD4L, NF2, NFE2L2, NFS1, NOS2, NQO1, NUPR1, OTUB1, PANX2, PARK7, PDK4, PDSS2, PEDS1, PIR, PLA2G6, PML, PPARA, PPARD, PPP1R13L, PRDX6, PRKAA2, PROK2, PROM2, PTPN18, RARRES2, RB1, RBMS1, RELA, RRM2, SCD, SENP1, SESN2, SIAH2, SIRT1, SIRT2, SIRT3, SIRT6, SLC16A1, SLC3A2, SLC40A1, SLC7A11, SMPD1, SOX2, SQSTM1, SRC, SREBF1, SREBF2, SRSF9, STAT3, STK11, SUV39H1, TERT, TF, TFAM, TFAP2A, TFRC, TMBIM4, TP53, TP63, TRIB2, TXN, TYRO3, USP11, USP35, VCP, VDAC2, VDR, ZFP36

Column: 12920_2023_1440_MOESM1_ESM.xlsx-S3-Table_S3_DEGs_in_cluster1_and_cluster2
Genes (53): ACO1, ACSF2, AKR1C3, ALDH3A2, ALOX5, ATM, BEX1, BID, CAV1, CD44, CDKN1A, CP, DPEP1, DPP4, EGR1, ENO3, EZH2, FABP4, GALNT14, HELLS, IDH1, IDO1, IFNG, KIF20A, LCN2, MEF2C, MGST1, MICU1, MIOX, MT1G, MYB, NEDD4L, NFS1, NOX4, NQO1, PDSS2, PEBP1, PGRMC1, PPARA, PTPN6, RB1, RRM2, SESN2, SLC39A14, SLC3A2, SOCS1, TIMP1, TLR4, TNFAIP3, TRIM21, VDR, ZEB1, ZFP36

Column: 12920_2023_1440_MOESM1_ESM.xlsx-S4-Table_S4_Rotation_of_PCA
Genes (52): ACO1, ACSF2, AKR1C3, ALDH3A2, ALOX5, ATM, BEX1, BID, CAV1, CD44, CDKN1A, CP, DPEP1, DPP4, EGR1, ENO3, EZH2, FABP4, GALNT14, HELLS, IDH1, IDO1, IFNG, KIF20A, MEF2C, MGST1, MICU1, MIOX, MT1G, MYB, NEDD4L, NFS1, NOX4, NQO1, PDSS2, PEBP1, PGRMC1, PPARA, PTPN6, RB1, RRM2, SESN2, SLC39A14, SLC3A2, SOCS1, TIMP1, TLR4, TNFAIP3, TRIM21, VDR, ZEB1, ZFP36
